Gene lists read by software from the paper's tables and supplementary files (Rummagene). Names were converted to human gene symbols, whatever the organism studied; row order is not kept.

Genes (9): LIPG HSPB7 OXTR DIO2 TRIB3 SLC7A11 CHAC1 H4C1 ASNS
Column: mmr-19-01-0103.nxml--A_Upregulated; mmr-19-01-0103.nxml--Unnamed_1
Caption: Day 7 group (|log2Ratio|≥1, P<0.05); of these, 257 were upregulated and 152 were downregulated (**Table IV**)  Details of the 10 mRNAs that exhibited differential expression levels in the Day 7 and Day 0 groupsGene nameRNA5-8S5HSPB7DIO2OXTRHIST1H4AASNSTRIB3LIPGSLC7A11CHAC1

Paper: PMC6297760
